Paper: PMC12020917
Gene lists read by software from the paper's tables and supplementary files (Rummagene). Names were converted to human gene symbols, whatever the organism studied; row order is not kept.

Column: fmicb-16-1581330.nxml-Table_3-Gene_symbol
Genes (11): ADAMTS1 CD80 CDKN2A CEACAM1 DST HLA-DRA KIT SLC35F3 SLC4A4 STX3 ULBP1

Column: fmicb-16-1581330.nxml-Table_4-Gene_symbol
Genes (18): BCL2 CCL5 CCR5 CD40LG CD80 CXCR4 IFNG IL2RA IL6R IL7R ITGAM KIT LTA OSM PIK3R3 SELL SOCS1 TFRC

Column: Data_Sheet_2.xlsx-Supplementary_Table_1-Unnamed_8
Genes (160): ABI2 ADAM22 ADAM23 ADGRE1 AFDN AGMAT AIF1 AIG1 AK5 AKR1C3 ALCAM ANKRD6 ANLN APLP2 ARHGAP18 ARHGAP9 ARHGEF12 ARRDC3 B3GALT2 BCAT1 BCL2 BIRC3 C3orf18 CACNA1I CCDC141 CCL5 CCR4 CD27 CD300A CD84 CD99L2 CDCA7 CDCP1 CEP126 CFH CISH CLEC2D CLHC1 CMPK2 CMTM7 CORO1C CREG1 CRIP1 CRLF2 CST7 CTSW CXCR6 CYP1B1 DENND2D DLG4 DSC1 DUSP16 EFHC2 EGLN3 ELOVL4 FAM169A FBXL16 FBXO8 FCER1G FCMR GABARAPL1 GAL3ST4 GCA GIMAP8 GNLY GNPTAB GPA33 GPR160 GPR18 GPR183 GPR19 GZMA H2BC14 HEBP1 HERC2 HERC5 HMGA1 HRH4 ID3 IFI44 IFI44L IFIT1 IGFLR1 IKZF4 INPP4B JAML KIF21A KIF3A KRT73 LRRCC1 LYZ MB21D2 MGST2 MMD MS4A1 MXRA8 MYO16 NELL2 NEO1 NOSIP NPDC1 NRP2 NT5E OGFRL1 OLFM2 PAM PDCD1LG2 PER3 PHF19 PHGDH PLSCR1 PPM1M PRDX6 PRG4 PSAT1 PTGER2 PTPN13 PTRHD1 RASGRP2 RASSF2 RIPK2 RSAD2 SBF2 SELL SEPTIN11 SIRPG SLC16A10 SLC3A2 SLFN13 SMAD5 SOCS2 SORT1 SPON1 SPTLC3 STAP1 TENM1 TIMP1 TMEM200A TMEM38B TMEM45B TNFSF13B TNNT3 TOP2A TP63 TRIB2 TRPC1 TRPS1 TSPAN15 TTN USP11 VIPR1 WDR41 WNT7A ZC2HC1A ZFYVE9 ZNF382 ZNF462 ZNF737 ZNF91 ZSWIM5

Column: Data_Sheet_2.xlsx-Supplementary_Table_2-Unnamed_4
Genes (165): ADAMTS1 AEN AKAP12 AKR1C3 ALOX5 AMOTL1 ANXA2 ARHGEF12 ATP10D ATP1B1 BCAT1 BCL2 BCL2L15 BCL7A BCL9 BHLHE40 C1orf162 C1orf21 C3orf18 CALCRL CAMSAP2 CCR5 CD151 CD40LG CD79A CD80 CDC42BPA CDK6 CDKN2A CEACAM1 CEACAM5 CHN1 CHN2 CIBAR1 CISH CNN3 CTNNA1 CXCR4 CYP1B1 CYSTM1 DACT1 DCBLD1 DOCK3 DSEL DST EGFL6 ELAPOR1 ENPP2 ENPP5 EPB41L4A EPGN EPS8 ERRFI1 F2RL1 FAM13A FAM171B FNBP1L FOSL2 GABARAPL1 GALNT13 GALNT3 GIPC2 GNAI1 GNB4 GPRIN3 GREM2 HEG1 HLA-DQB1 HLA-DRA HLA-DRB1 IFI44L IFNG IGF2BP2 IGSF11 IKZF4 IL2RA IL6R ITGAM JAKMIP1 KIF5C KIT KLF5 LACC1 LAPTM4B LGMN LONRF3 LPAR3 LRP6 LRP8 LTA MAF MAGI3 MARCHF8 MBOAT2 MCOLN3 MCU MEST MYO6 NABP1 NDFIP2 NECTIN3 NEDD4L NEK6 NFIA NHSL2 NIPAL2 NPDC1 NRN1 OSM PAK1 PARP9 PGAP1 PHTF2 PIK3R3 PIM1 PIP5K1B PLAG1 PLEKHG1 PLEKHO1 PPFIBP1 PPP2R2B PRKD3 PSD3 PSTPIP2 PTCH1 PTGDR PTPRK RAB27B RGMB RGS16 RHOU RNF130 RSAD2 SAMHD1 SAMSN1 SCRN1 SGK1 SLC16A10 SLC30A4 SLC35F3 SLC40A1 SLC4A4 SLC50A1 SOCS1 SOCS2 SORT1 SPAG6 SPATS2L SPTLC3 ST8SIA6 STK3 STX3 TFRC TM6SF1 TNFSF8 TOX TRABD2A TREML2 TTLL7 UBE2E2 ULBP1 ULBP2 WARS1 YBX3 ZDHHC23

Column: Data_Sheet_2.xlsx-Supplementary_Table_3-Unnamed_4
Genes (17): ADAMTS1 ANKRD18B CBS CD38 CD80 CD9 CDKN2A CEACAM1 DST HLA-DRA KIT LTBR PPM1B SLC35F3 SLC4A4 STX3 ULBP1

Column: Data_Sheet_2.xlsx-Supplementary_Table_5-Unnamed_4
Genes (105): ADAM23 ADAMTS1 AKAP12 AKR1C3 ALOX5 AMOTL1 ANXA2 AQP3 ARHGEF1 ATP1B1 BCL2 BCL3 BCL9 BHLHE40 CAMSAP2 CCL5 CCR5 CD151 CD40LG CD79A CD80 CDC42BPA CDK1 CDK6 CDKN2A CEACAM1 CEACAM5 CHN2 CISH CTNNA1 CXCR4 DGKD DOCK3 DST EGFL6 ENPP2 EPGN EPHA4 F2RL1 FAM13A FAM153A FNBP1L FOSL2 GABARAPL1 GLIPR1 GNB4 GPR183 H1-5 HLA-DQB1 HLA-DRA HLA-DRB1 IFI44L IFNG IGF2BP2 IL2RA IL6R IL7R ITGAM KIT LGMN LRP6 LTA MAD2L1 MAF MAGI3 MEST MYO6 NECTIN3 NEDD4L OSM PAK1 PARP2 PARP9 PIK3R3 PIM1 PIP5K1B PPP2R2B PRKD3 PTCH1 PTGDR RGMB RGS16 RHOU RNF130 RSAD2 SAMSN1 SCRN1 SGK1 SLAMF6 SLC40A1 SOCS1 SOCS2 SORT1 STMN1 STX3 TACC3 TFRC TNFSF8 TRAF1 TTLL7 UBE2E2 ULBP1 ULBP2 WEE1 YBX3

Column: Data_Sheet_2.xlsx-Supplementary_Table_5-Unnamed_6
Genes (100): ACVR2B ALOX5 AMOTL1 ANXA2 ARHGEF1 ARHGEF12 ARSD BCL2 BCL2L15 BCL7A CCL5 CCR5 CD151 CD40LG CD80 CDC42BPA CDK1 CDK6 CDKN2A CEACAM5 CHN1 CIBAR1 CISH CTNNA1 CXCR4 CYP1B1 DACT1 DST EPHA4 EPS8 FCMR FOSL2 GABARAPL1 GALNT3 GIPC2 GNAI1 GPR15 GPR183 HLA-DQB1 HLA-DRA HLA-DRB1 HVCN1 IFI44L IFNG IGF2BP2 IKZF4 IL2RA IL6R IL7R ITGAM JAML KIT LAPTM4B LDLR LGMN LPAR3 LRP6 LTA MAD2L1 MAF MARCHF8 MBOAT2 MYO6 NDFIP2 NECTIN3 NEDD4L NRN1 PAK1 PARP9 PIK3R3 PIP5K1B PLAGL1 PLEKHG1 PPP2R2B PSTPIP2 PTCH1 PTPRK RGS16 RHOU RSAD2 SAMHD1 SELL SLAMF6 SLC14A1 SLC4A4 SOCS1 SOCS2 SORT1 SPATS2L STK3 STMN1 TACC3 TFRC TMEM204 TPM2 TRAF1 ULBP1 ULBP2 WARS1 WEE1

Column: Data_Sheet_2.xlsx-Supplementary_Table_6-Unnamed_4
Genes (20): BCL2 CCL5 CCR5 CD40LG CD79A CD80 CXCR4 HLA-DRB1 IFNG IL2RA IL6R IL7R ITGAM KIT LTA OSM PIK3R3 SOCS1 TFRC TNFSF8

Column: Data_Sheet_2.xlsx-Supplementary_Table_6-Unnamed_6
Genes (17): BCL2 CCL5 CCR5 CD40LG CD80 CXCR4 HLA-DRB1 IFNG IL2RA IL6R IL7R ITGAM KIT LTA SELL SOCS1 TFRC
